Paper: PMC5954115
Source: Rummagene, which extracts columns of genes from supplementary tables. Genes are given as human symbols even where the study used another organism, and not in the table's order.

Column: fnins-12-00314.nxml--Unnamed_0
Caption: synthesis and quantitative real-time polymerase chain reaction (PCR) were described previously (Tang et al., 20**1**)  Primers sequences for real-time PCRGAPDHCD86CD206IL-4IL-6IL-10TNF-αCCL2CCL3
Genes (8): MRC1 IL4 GAPDH CD86 IL10 IL6 CCL2 CCL3
